Paper: PMC5838949
Source: Rummagene, which extracts columns of genes from supplementary tables. Genes are given as human symbols even where the study used another organism, and not in the table's order.

Column: 12943_2018_820_MOESM4_ESM.xlsx-Sheet1-gene
Caption: the top 500 ranked genes linearly correlated to MACC1 expression were selected (Additional file **4**)  Table S2. Analysis of genes correlated with MACC1 in STAD from TCGA. (XLSX 14019 kb)
Genes (2224): A4GALT, AARD, ABCA6, ABCA8, ABCA9, ABCC3, ABCC9, ABCD2, ABHD11, ABHD17C, ABHD2, ABHD8, ABI3, ABI3BP, ABL1, ACACB, ACAP1, ACBD5, ACHE, ACKR1, ACKR5, ACSM5, ACSS1, ACTA2, ACTG2, ACTL10, ACTN1, ACTN2, ACTR1A, ACTR3C, ADAM10, ADAM19, ADAM33, ADAMTS1, ADAMTS10, ADAMTS8, ADAMTSL1, ADAMTSL3, ADAP1, ADARB1, ADAT1, ADAT2, ADCY5, ADCY9, ADCYAP1R1, ADD1, ADGRB3, ADGRD1, ADGRF4, ADGRG1, ADH1B, ADHFE1, ADPRH, ADRA1A, ADRB2, AFDN, AFF3, AFTPH, AGR3, AGTR1, AHR, AIF1, AKAP6, AKR1B1, AKT3, ALG11, ALG6, ALKBH5, ALS2CL, AMMECR1, AMOTL1, AMPH, ANAPC1, ANGPT1, ANGPTL1, ANGPTL2, ANGPTL7, ANK2, ANKEF1, ANKMY2, ANKRD18A, ANKRD34A, ANKRD40, ANKRD53, ANKRD61, ANKS1B, ANLN, ANO1, ANO9, ANTXR2, ANXA6, AOC3, AP1AR, AP1M1, AP1S2, AP1S3, AP2B1, AP5Z1, APAF1, APBB1, APOBEC3G, APOBEC3H, APPL2, AR, ARAP2, AREL1, ARFGEF1, ARFGEF2, ARFGEF3, ARHGAP10, ARHGAP11B, ARHGAP12, ARHGAP15, ARHGAP20, ARHGAP21, ARHGAP24, ARHGAP25, ARHGAP30, ARHGAP31, ARHGAP32, ARHGAP9, ARHGEF15, ARHGEF17, ARHGEF25, ARHGEF26, ARHGEF35, ARHGEF38, ARHGEF5, ARHGEF6, ARID5A, ARK2C, ARL14EP, ARL3, ARL4A, ARL5B, ARMCX1, ARMCX2, ARMCX5, ASAP2, ASB2, ASB5, ASB8, ASMTL, ASPA, ASTN1, ASXL2, ATN1, ATOH8, ATP10B, ATP1A1, ATP1A2, ATP1B2, ATP2A2, ATP2B4, ATP2C2, ATP6V1G2, ATP8B1, ATP8B2, ATPAF1, AVL9, AZIN1, AZIN2, B3GNT2, B3GNT3, B3GNT5, B4GAT1, BACC1, BAG2, BAIAP2L1, BARX1, BASP1, BCKDK, BCL2, BCL2L1, BCL2L15, BCL2L2, BCL6, BCL7C, BEND5, BEX3, BEX4, BHLHE22, BHMT2, BIN2, BIRC6, BLCAP, BLVRA, BMERB1, BMPER, BNC2, BNIP5, BOC, BORA, BPNT1, BRCC3, BRD3OS, BROX, BRSK1, BRWD3, BTBD8, BTG2, BZW2, C11orf42, C11orf68, C11orf96, C14orf132, C14orf39, C16orf54, C16orf86, C1GALT1, C1QA, C1QTNF2, C1QTNF4, C1QTNF7, C1QTNF9, C1R, C1S, C1orf116, C1orf216, C1orf54, C22orf39, C2CD5, C2orf15, C3, C3orf18, C3orf52, C3orf70, C7, C8orf48, C8orf88, CA11, CA13, CACNA1C, CACNA1H, CACNA2D3, CACNB2, CADM2, CADM3, CADM4, CADPS, CALCOCO1, CALD1, CALHM2, CALML4, CAMK1, CAMK2A, CAMKMT, CAMSAP3, CAND2, CANX, CAP2, CARD10, CARMIL1, CARNMT1, CARTPT, CASK, CASP12, CASQ1, CASQ2, CATSPER2, CAVIN1, CAVIN2, CBLN3, CBX1, CBX3, CBX6, CBX7, CBY1, CC2D2A, CCDC102A, CCDC106, CCDC107, CCDC126, CCDC13, CCDC184, CCDC186, CCDC28B, CCDC50, CCDC6, CCDC69, CCDC71, CCDC80, CCDC85A, CCDC93, CCL14, CCL19, CCND1, CCNK, CCR10, CCR2, CCS, CCSER1, CCZ1, CCZ1B, CD1D, CD2, CD247, CD2AP, CD34, CD37, CD3D, CD3E, CD4, CD46, CD48, CD52, CD53, CD6, CD69, CD81, CD8A, CDC42BPG, CDCA7, CDCP1, CDH1, CDH17, CDH19, CDK13, CDKL2, CDON, CDPF1, CDS1, CEACAM21, CEACAM5, CEACAM6, CEBPD, CEBPZ, CELF2, CELSR3, CEP112, CEP68, CEP85L, CERS6, CFAP58, CFD, CFL2, CGN, CHDH, CHL1, CHM, CHMP4C, CHN2, CHRDL1, CHRDL2, CHRM2, CHRNA3, CHRNB4, CHST10, CHST14, CHST7, CHUK, CIRBP, CITED2, CKB, CKMT2, CLCN3, CLCN5, CLDN3, CLDN4, CLDN5, CLEC10A, CLEC14A, CLEC1A, CLEC2B, CLEC3B, CLIC2, CLIC4, CLIP3, CLMN, CLMP, CLRN3, CLU, CMC4, CMPK1, CMTM4, CMTM5, CMTR2, CMYA5, CNGA3, CNKSR1, CNKSR2, CNN1, CNN3, CNNM1, CNOT11, CNR1, CNRIP1, CNTN2, CNTNAP1, COA1, COBL, COG3, COG5, COL19A1, COL21A1, COL4A5, COL6A1, COL6A2, COL8A2, COLEC12, COLQ, COPZ2, CORO1C, CORO2A, CORO6, COX19, COX7A1, CPD, CPEB1, CPED1, CPQ, CPXM2, CRACDL, CREB3L2, CRELD1, CREM, CRHBP, CRLS1, CRNKL1, CRTAP, CRTC1, CRYAB, CRYBB1, CSF1, CSF1R, CSNK1G1, CSNK2A1, CSNK2A3, CSPG4, CSRP1, CSRP2, CTAGE4, CTF1, CTIF, CTNNA3, CTNND1, CTSF, CTSW, CTXN1, CUEDC2, CXADR, CXCR4, CYB5R3, CYBC1, CYCS, CYFIP2, CYP1B1, CYP21A2, CYP2R1, CYP2U1, CYP4F3, CYRIA, CYS1, CYSLTR1, CYTH4, CYTIP, CYYR1, CZIB, DAAM2, DACT3, DAGLB, DAPK3, DBN1, DCAF12L2, DCHS1, DCLK2, DCLRE1A, DCLRE1C, DCN, DDAH1, DDI2, DDR1, DDR2, DDX18, DDX21, DDX56, DEMA1, DENND1B, DENND5A, DES, DEXI, DGKG, DGLUCY, DHH, DIP2B, DIPK1B, DIPK2B, DIS3, DIXDC1, DKK3, DLC1, DLG2, DLG4, DMAC2L, DMD, DMGDH, DMPK, DNAAF5, DNAAF9, DNAJB5, DNAJC16, DNAJC18, DNAJC5, DNAJC8, DNMBP, DOCK11, DOCK3, DOCK6, DOK2, DOP1A, DPF2, DPH6, DPP6, DPT, DPY19L2, DPY19L4, DPYSL3, DRD1, DSEL, DSG2, DTNA, DTX3, DTX4, DUS4L, DUSP1, DUSP22, DUSP26, DUSP3, DYNC1I1, DYNC2LI1, DYNLT4, DYSF, DZIP1, EBF3, ECRG4, ECSCR, EDEM3, EFCAB11, EFEMP2, EFHD1, EGFL7, EHBP1L1, EHD2, EID1, EID2B, EID3, EIF1B, EIF2AK1, EIF2AK2, EIF3B, EIF4E3, ELF1, ELF3, ELF4, ELMO3, ELOVL7, EMCN, EMILIN1, EMILIN3, EML1, EML4, EMP3, ENAH, ENOX1, ENOX2, ENTPD6, EPB41L4B, EPB41L5, EPCAM, EPHA10, EPHA7, EPHB4, EPM2A, EPRS1, EPS8, EPS8L3, ERBB3, ERG, ERLIN1, ESF1, ESRP1, ETNK1, EVC, EVC2, EVI2A, EVI2B, EVL, EXOC1, EXOC4, EXOC8, EXPH5, EXTL1, EZH1, F11R, F13A1, F2RL1, F5, FAAH2, FABP3, FADS1, FADS2, FADS3, FAHD2B, FAM107A, FAM110B, FAM110D, FAM117A, FAM120A, FAM124A, FAM131A, FAM135A, FAM13B, FAM13C, FAM162B, FAM180B, FAM181B, FAM184A, FAM199X, FAM221A, FAM228B, FAM229B, FAM43B, FAM53C, FAM78A, FAM89B, FAM91A1, FANCF, FARP2, FASTKD1, FASTKD4, FAT3, FAXC, FAXDC2, FBLN1, FBLN5, FBXL18, FBXL22, FBXL5, FBXL7, FBXO10, FBXO28, FBXO30, FBXO32, FCGR2B, FCHSD2, FERMT1, FERMT2, FEZ1, FEZF1, FGF10, FGF2, FGF7, FGFR1, FHL1, FHL3, FIBIN, FIGN, FIGNL1, FILIP1, FILIP1L, FKBP5, FKBP8, FKRP, FKTN, FLI1, FLNA, FLNB, FLNC, FLT3LG, FLYWCH1, FMN1, FMN2, FMNL1, FMNL3, FNBP1, FNBP1L, FNDC5, FNDC9, FNIP1, FOLR2, FOXD1, FOXD3, FOXF1, FOXF2, FOXN2, FOXN3, FOXP2, FPGT, FRK, FRMD4A, FRMD5, FRRS1L, FRYL, FRZB, FSTL1, FUT3, FUZ, FXYD1, FXYD6, FXYD7, FYCO1, FYN, FZD4, FZD7, GAB3, GABARAPL1, GABBR1, GALK2, GALNT16, GALNT3, GALNT5, GALR1, GAN, GAP43, GAS1, GAS2, GAS7, GASK1A, GCC2, GCNT3, GDA, GDAP2, GDF11, GDF6, GEM, GEN1, GET4, GFPT1, GFRA1, GFRA2, GGCT, GGTA1, GHR, GID4, GIMAP1, GIMAP4, GIMAP5, GIMAP6, GIMAP7, GIMAP8, GINM1, GINS1, GIPC2, GJA4, GJB3, GJC1, GKAP1, GLI3, GLIPR2, GLP2R, GLRB, GLT8D2, GLUL, GMFB, GMFG, GNAI1, GNAI2, GNAO1, GNAZ, GNB4, GNG11, GNG2, GNG7, GNG8, GNGT2, GOLGA7B, GOLT1B, GPBAR1, GPER1, GPHN, GPIHBP1, GPLD1, GPM6B, GPR135, GPR146, GPR160, GPR162, GPR183, GPR26, GPR39, GPR88, GPRASP1, GPRASP2, GPRC5A, GPSM2, GPSM3, GPX7, GRAMD1C, GRAMD2A, GREM2, GRHL2, GRID2IP, GRIK5, GRIN2A, GRPR, GSN, GSTM2, GSTM5, GTF2I, GTF2IRD1, GUCY1A1, GUCY1B1, GYG1, GYPC, GZMK, GZMM, H1-10, H3-4, HABP4, HACD1, HACD3, HACD4, HAND2, HAUS2, HCFC1R1, HCLS1, HCRTR1, HCST, HDX, HEATR5B, HELQ, HELZ2, HERPUD2, HIBADH, HIC1, HIPK4, HIRIP3, HKDC1, HLA-DPB1, HLF, HMGCLL1, HNF1A, HNF4A, HNF4G, HOOK1, HOOK2, HOXA1, HOXA10, HOXA13, HOXA4, HOXD8, HPF1, HSD17B6, HSF2, HSPA12B, HSPA2, HSPB2, HSPB3, HSPB6, HSPB7, HSPB8, HTRA1, HUS1, HVCN1, ICA1, ICA1L, ICAM3, ID3, ID4, IFFO1, IFRD1, IFT38, IFT88, IGF2BP3, IGFBP4, IGFBP5, IGFBP7, IGFLR1, IGSF11, IGSF9B, IKZF1, IKZF4, IL10RA, IL11RA, IL16, IL17B, IL21R, IL22RA1, IL3RA, ILDR1, ILK, IMPG1, INAFM1, INAFM2, INAVA, INKA2, INMT, INO80, INO80D, INPP5A, INPP5B, INSIG2, INSR, INTS1, INTS14, IPMK, IPO7, IQANK1, IQCE, IRAG1, IRAK1, IRF2BPL, IRF6, ISCU, ISL1, ISL2, ISM1, ITCH, ITGA1, ITGA2, ITGA6, ITGA7, ITGA9, ITGAL, ITGB1BP2, ITGB4, ITGB7, ITGB8, ITIH5, ITM2A, ITPKB, ITPR1, ITPR3, IVNS1ABP, IYD, JADE1, JAKMIP1, JAKMIP2, JAM2, JAM3, JAZF1, JMJD6, JPH2, JPH4, JRKL, KANK2, KATNAL1, KBTBD2, KCNA1, KCNA3, KCNA5, KCNB1, KCND1, KCND3, KCNE4, KCNG1, KCNIP1, KCNK2, KCNK6, KCNMA1, KCNMB1, KCNQ4, KCNQ5, KCTD10, KCTD15, KCTD2, KCTD8, KDELR2, KDM7A, KERA, KIAA0319L, KIAA0408, KIAA1217, KIAA1614, KIAA1671, KIF16B, KIF3B, KIRREL3, KIT, KLF15, KLF2, KLF5, KLF9, KLHDC10, KLHDC8B, KLHL29, KLHL4, KLHL5, KLRB1, KLRG1, KNL1, KRABD3, KRT19, KRTAP5-1, KY, LACTB2, LAD1, LAMA4, LAMB2, LAMB3, LAMC1, LARP4B, LARP6, LAX1, LAYN, LCLAT1, LCN6, LCOR, LDB1, LDB2, LDB3, LDLR, LDLRAD2, LDOC1, LEO1, LFNG, LGALS1, LGALS8, LGI4, LGR4, LHFPL5, LHFPL6, LHX6, LIFR, LILRB1, LIMA1, LIMD2, LIMS2, LIN37, LIN7C, LIPH, LIX1, LIX1L, LLGL2, LMO1, LMO3, LMO7, LMOD1, LNPK, LNX2, LONRF2, LPAR1, LPIN3, LPP, LRCH2, LRCH3, LRCH4, LRPPRC, LRRC1, LRRC4B, LRRC4C, LRRC57, LRRC8B, LRRC8E, LRRN4CL, LSM10, LSM5, LSP1, LST1, LTA, LTBP1, LTBP3, LURAP1, LY6H, LY75, LY9, LYL1, LYPLA1, LYVE1, LZTS2, LZTS3, MAB21L1, MACC1, MACROH2A2, MAFK, MAGEE1, MAGEE2, MAGEH1, MAGI2, MAL2, MAN1C1, MANSC1, MAP1A, MAP1B, MAP3K12, MAP3K13, MAP3K2, MAP3K3, MAP4, MAP6, MAP7, MAP7D1, MAP7D3, MAP9, MAPK10, MAPK11, MAPK13, MAPK4, MAPK6, MAPKAPK5, MARCHF2, MARCHF3, MARVELD1, MARVELD2, MARVELD3, MATCAP2, MAVS, MCAM, MCM8, MCRIP1, MCTP2, MDFIC, MDGA1, MED23, MEF2C, MEF2D, MEI1, MEIS1, MEOX1, MEOX2, METTL24, MFAP4, MFAP5, MFSD6, MGAM2, MGAT1, MGAT4A, MGAT4B, MGAT5, MGME1, MGP, MIA2, MICALL2, MICU3, MIOS, MISP, MITF, MKKS, MKX, MLEC, MLH3, MLNR, MMP17, MMRN1, MMRN2, MOAP1, MOB2, MOCOS, MORN5, MPDZ, MPLKIP, MPP2, MPPED2, MPZL3, MRAS, MRFAP1, MRGPRF, MROH1, MRPS6, MSN, MSRB3, MST1R, MTFR1L, MTIF2, MTMR11, MTSS2, MUC17, MUC3A, MXD4, MXRA7, MYCT1, MYEF2, MYH10, MYH11, MYH14, MYL6, MYL9, MYLK, MYO5B, MYO5C, MYO6, MYOCD, MYOM1, MYOM3, MYOT, MYOZ2, MYOZ3, NAA20, NAA25, NAA38, NACAD, NACC2, NANP, NAP1L2, NAP1L3, NAP1L5, NAPB, NAPEPLD, NAT14, NATD1, NBEA, NBEAL1, NCAM1, NCF1, NCKAP5L, NCOA6, NCOR2, NCR3, NCR3LG1, NCS1, NDFIP2, NDN, NDRG3, NDUFB10, NEBL, NECAB1, NEGR1, NEK1, NEK3, NEXMIF, NEXN, NF1, NFASC, NFATC1, NFATC4, NFE2L3, NFIC, NGF, NHLRC3, NHLRC4, NHSL2, NHSL3, NIBAN1, NINJ1, NIPA2, NIPAL1, NIPAL2, NIPSNAP3B, NKAPL, NKG7, NKIRAS1, NLGN1, NLGN2, NLGN3, NME4, NMUR1, NOL10, NOL4L, NOVA1, NOVA2, NPAS4, NPPC, NPR1, NPR2, NPTX1, NR1H2, NR1I2, NR2F1, NR2F2, NR3C1, NRAS, NRG2, NRIP1, NRK, NRP2, NRROS, NRXN1, NRXN2, NRXN3, NSMCE3, NT5C3A, NTAN1, NTN1, NTNG1, NTNG2, NTRK1, NTRK3, NUDT10, NUFIP2, NUP205, NUP42, NUP62CL, NUP98, NXN, NXPE3, NXPH3, OAS3, OAZ2, OCLN, ODR4, OLFM3, OLFML1, OLFML3, ONECUT2, OR2A7, OSBPL3, OSCP1, OTUD7A, P2RY10, P2RY12, P2RY14, PABPC4L, PABPC5, PAIP2, PALLD, PALM, PALM2AKAP2, PANK1, PANK4, PAPLN, PAPOLA, PARD6B, PARP4, PARVA, PARVB, PARVG, PATJ, PAWR, PAXIP1, PBX3, PBXIP1, PCDH10, PCDH9, PCDHA3, PCDHB12, PCDHGA2, PCDHGB2, PCP4L1, PDCD1, PDE1A, PDE1B, PDE1C, PDE2A, PDE3A, PDE4B, PDE7B, PDE8A, PDE8B, PDE9A, PDGFRL, PDHB, PDK4, PDLIM3, PDLIM4, PDLIM7, PDP1, PDP2, PDZD4, PDZD8, PDZRN3, PDZRN4, PEA15, PECAM1, PELI3, PENK, PER1, PEX13, PFKFB2, PGAP2, PGBD1, PGM5, PGR, PHACTR1, PHC1, PHF1, PHF14, PHF20L1, PHF21A, PHF23, PHLDB1, PHLDB2, PHOSPHO2, PHOX2A, PHOX2B, PI16, PI4K2B, PIANP, PIBF1, PIGU, PIK3CB, PIK3CD, PIK3R6, PIM2, PINLYP, PIP4K2A, PIP4P2, PIP5K1B, PIP5K1C, PIRT, PIWIL4, PJA2, PKD1, PKD2, PKIA, PKIG, PKN1, PKN2, PKNOX2, PLA2G2C, PLA2G4F, PLA2R1, PLAC9, PLBD1, PLCD4, PLCH1, PLCL1, PLEKHA6, PLEKHA7, PLEKHA8, PLEKHB2, PLEKHG3, PLEKHG6, PLEKHH1, PLEKHO1, PLEKHO2, PLIN4, PLIN5, PLN, PLOD3, PLP1, PLPP1, PLPP3, PLPP7, PLPPR2, PLS1, PLTP, PLXNA2, PLXNA3, PMP2, PMS2, PNCK, PNMA1, PNMA8A, PNMA8B, PNOC, PNRC1, PODN, POF1B, POLR1B, POLR1F, POLR3F, POLR3GL, POMGNT2, POPDC1, POPDC2, POTEG, POU5F1, POU6F1, POU6F2, PPFIA1, PPIP5K1, PPM1K, PPM1M, PPP1R12A, PPP1R12B, PPP1R12C, PPP1R14A, PPP1R16B, PPP1R18, PPP1R1A, PPP2R2B, PPP2R3A, PPP3CC, PPP4R3B, PRAG1, PRCD, PRCP, PRDM10, PRDM8, PRELID2, PRELP, PREX1, PRICKLE2, PRIMA1, PRKAA2, PRKACA, PRKAR2B, PRKCB, PRKCQ, PRKD1, PRKG1, PRKN, PRMT2, PRMT3, PRNP, PROSER1, PRPF40A, PRPH, PRPH2, PRR14L, PRR15, PRR15L, PRRC1, PRRT1, PRRT3, PRSS23, PRSS3, PRTG, PRUNE2, PRX, PSD, PSEN1, PSIP1, PSMB6, PSME4, PTBP2, PTBP3, PTCHD1, PTGDS, PTGER3, PTGES3L, PTGES3L-AARSD1, PTGIR, PTGIS, PTGR2, PTGS1, PTH1R, PTK2, PTK6, PTMS, PTPN12, PTPN3, PTPN5, PTPRF, PTPRH, PTPRM, PTPRS, PTX3, PURB, PURG, PUS7L, PYGM, PYGO1, QKI, R3HCC1, RAB11A, RAB11FIP1, RAB11FIP4, RAB12, RAB19, RAB23, RAB2B, RAB31, RAB32, RAB33A, RAB3A, RAB3IL1, RAB6B, RAB9B, RAC1, RAD51D, RAD54B, RAI2, RALA, RALGAPA2, RALGAPB, RAMP2, RAMP3, RANBP2, RANBP3, RANBP3L, RAP1A, RAP2C, RAPGEF5, RAPGEFL1, RAPH1, RARRES2, RASAL2, RASAL3, RASEF, RASGEF1C, RASGRP2, RASIP1, RASL11B, RASSF8, RBAK, RBBP9, RBFOX2, RBM15, RBM24, RBM28, RBM38, RBM47, RBMS3, RBP5, RBPMS, RBPMS2, RBSN, RC3H1, RCAN2, RCSD1, RDH13, RDX, RECK, REEP1, REEP2, REM1, RERG, RFLNB, RGL1, RGMA, RGMB, RGS10, RGS2, RGS5, RGS9, RHBDL2, RHOB, RHOH, RHOJ, RHOQ, RHPN2, RIC3, RIF1, RILPL1, RILPL2, RIN2, RIN3, RIPOR1, RLIM, RNASEH2C, RND2, RNF112, RNF115, RNF122, RNF128, RNF149, RNF150, RNF166, RNF170, RNF180, RNF217, RNF25, RNF32, RNF6, ROCK2, ROGDI, ROM1, ROR2, RPRD1B, RPRM, RPS6KA3, RRAGA, RRAS, RRBP1, RREB1, RRP12, RSPO1, RSU1, RTL5, RTL8B, RTN1, RWDD1, RXRG, RYR3, S100B, S1PR1, S1PR3, SACK1B, SACK1H, SALL2, SAMD12, SAMD4A, SANBR, SARDH, SASH3, SBSPON, SCARA3, SCARA5, SCHIP1, SCMH1, SCN11A, SCN1B, SCN2B, SCN4B, SCN7A, SCNN1A, SCRG1, SCUBE1, SCUBE2, SCYL2, SDC2, SDC3, SDR39U1, SEC23B, SELENOI, SELENOM, SELENOW, SELP, SELPLG, SEMA3G, SEMA4C, SEMA6C, SEPSECS, SEPTIN1, SEPTIN4, SEPTIN6, SERINC2, SERINC3, SERINC5, SERPINF1, SERPING1, SETBP1, SFMBT2, SFRP1, SGCA, SGCB, SGCD, SGCE, SGCG, SGF29, SGPP2, SGTB, SH2D1A, SH2D3A, SH2D3C, SH3BGR, SH3BGRL, SH3BGRL2, SH3BP5, SH3RF2, SH3YL1, SHANK2, SHE, SHISA4, SHISAL1, SHROOM3, SIK3, SIPA1, SIRPG, SIT1, SIX2, SIX5, SKAP2, SKIDA1, SLAIN1, SLAMF1, SLAMF6, SLC10A4, SLC10A5, SLC12A4, SLC12A9, SLC17A5, SLC18A3, SLC22A17, SLC25A11, SLC25A12, SLC25A24, SLC25A28, SLC25A4, SLC25A42, SLC25A43, SLC2A4, SLC30A1, SLC30A4-AS1, SLC30A6, SLC30A7, SLC35A3, SLC35B3, SLC35F5, SLC37A3, SLC38A11, SLC38A9, SLC39A9, SLC44A1, SLC44A3, SLC45A1, SLC52A3, SLC5A7, SLC67A2, SLC6A16, SLC6A20, SLC8A1, SLC9A8, SLC9A9, SLC9C1, SLIT2, SLIT3, SLITRK5, SLMAP, SLX4IP, SMAD3, SMARCD3, SMG7, SMIM10, SMIM10L2B, SMIM15, SMIM35, SMO, SMOC2, SMPX, SMTN, SMURF1, SMYD1, SNAI3, SNAP47, SNAP91, SNAPIN, SNN, SNRPN, SNTA1, SNURF, SNX1, SNX13, SNX14, SNX17, SNX18, SNX20, SNX5, SOBP, SOD3, SORBS1, SORBS3, SORCS1, SOX17, SOX18, SP1, SP140, SPACA4, SPACA9, SPAG1, SPAG7, SPAG8, SPARCL1, SPART, SPAST, SPATA2, SPATA25, SPEG, SPG11, SPI1, SPIRE2, SPON1, SPOP, SPRED2, SPTBN1, SPTLC2, SRF, SRPK1, SRPX, SRR, SRSF12, SRSF5, SSBP2, SSC5D, SSTR2, ST14, ST3GAL3, ST3GAL5, ST6GALNAC5, ST6GALNAC6, ST8SIA1, STAC, STAG2, STAM, STARD8, STARD9, STAT5B, STK26, STK31, STK35, STK38, STK39, STMN2, STMN4, STOM, STON1, STON1-GTF2A1L, STPG4, STRADA, STRN, STX11, STX19, STX1B, STX8, STXBP5, STYXL1, SUCO, SUN1, SUN2, SUPT4H1, SUSD1, SV2A, SV2C, SVEP1, SVIL, SYDE1, SYNC, SYNE1, SYNGR1, SYNM, SYNPO, SYNPO2, SYPL2, SYT11, SYT15, TAC1, TAC3, TACR2, TADA3, TAF2, TAGAP, TAGLN, TAMALIN, TARBP1, TAS2R38, TASL, TASP1, TAX1BP1, TBC1D1, TBC1D10C, TBC1D17, TBC1D19, TBC1D8B, TBCEL, TBKBP1, TBL2, TBX21, TBXA2R, TC2N, TCEA2, TCEAL2, TCEAL3, TCEAL4, TCEAL6, TCEAL7, TCF15, TCF21, TCF4, TCF7L1, TDRD10, TDRP, TEAD2, TECPR2, TEK, TERF2IP, TESPA1, TET3, TFE3, TGFA, TGFB1I1, THADA, THAP11, THAP3, THAP8, THOC2, THTPA, TIFAB, TIGIT, TIMP3, TINF2, TIPE2, TJP2, TLDC2, TLE5, TLL1, TLN1, TM9SF2, TM9SF3, TM9SF4, TMC5, TMC7, TMCC2, TMED4, TMEM100, TMEM106B, TMEM121, TMEM131L, TMEM144, TMEM164, TMEM168, TMEM170A, TMEM181, TMEM182, TMEM184A, TMEM200B, TMEM204, TMEM209, TMEM221, TMEM240, TMEM248, TMEM255A, TMEM260, TMEM268, TMEM273, TMEM33, TMEM35A, TMEM41B, TMEM45B, TMEM47, TMEM59L, TMEM62, TMEM63A, TMEM63B, TMEM68, TMEM74, TMEM87B, TMEM88, TMEM8B, TMEM91, TMOD1, TMOD3, TMPO, TMPPE, TMPRSS4, TMT1A, TNC, TNFAIP8, TNFRSF21, TNFRSF4, TNFRSF8, TNFSF12, TNNC2, TNRC6C, TNS1, TNS2, TNXB, TOP1, TOR1AIP1, TOR1B, TOR4A, TOX, TOX3, TPD52, TPGS1, TPM1, TPM2, TPMT, TRAF1, TRAM1L1, TRAT1, TRIB3, TRIM10, TRIM14, TRIM31, TRIM61, TRIQK, TRMT2B, TRMT6, TRO, TRPC1, TRPC4, TRPC4AP, TRPM7, TSC22D3, TSGA10, TSHZ1, TSN, TSPAN11, TSPAN13, TSPAN18, TSPAN3, TSPAN4, TSPYL2, TSPYL5, TTC17, TTC28, TTC7B, TTLL11, TTLL2, TTLL7, TUB, TUBA1A, TUBB4A, TUBB6, TUBG2, TUFT1, TULP4, TUSC1, TUT7, TWF1, TWIST2, TWSG1, TXLNB, TXNDC15, TYW1, U2AF1L4, UBA6, UBALD1, UBASH3A, UBE2E2, UBN2, UBR2, UBXN4, UCHL1, UCK1, UEVLD, UFM1, UGGT1, UGT8, ULK2, URGCP, UROD, USF2, USH1C, USHBP1, USP11, USP17L2, USP42, USP51, USP54, UTP25, VAMP2, VAMP5, VANGL1, VAT1L, VAV2, VCPIP1, VEGFB, VEGFC, VIM, VIP, VIPR1, VMA21, VPS13A, VPS35L, VPS36, VPS41, VPS54, VSIG10, VSTM4, VXN, WAPL, WASF1, WBP1, WBP1L, WDR43, WDR86, WFDC1, WFDC13, WFIKKN2, WIPF1, WNK3, WNT9A, WSCD2, WTIP, WWC3, WWTR1, XCL2, XIAP, XKR4, XKR8, XPC, XPO4, XRN2, YES1, YKT6, YPEL1, YPEL4, YTHDF1, YWHAB, YWHAZ, ZBED6, ZBTB16, ZBTB22, ZBTB33, ZBTB4, ZBTB41, ZBTB47, ZC3H10, ZC3H11A, ZCCHC18, ZCCHC24, ZDBF2, ZDHHC13, ZDHHC20, ZDHHC9, ZEB1, ZEB2, ZFHX4, ZFP28, ZFP62, ZFP82, ZFPM2, ZFYVE21, ZFYVE27, ZIK1, ZKSCAN7, ZMIZ2, ZMYM1, ZNF117, ZNF12, ZNF121, ZNF132, ZNF134, ZNF135, ZNF157, ZNF174, ZNF195, ZNF25, ZNF287, ZNF292, ZNF333, ZNF33B, ZNF346, ZNF362, ZNF382, ZNF385D, ZNF418, ZNF428, ZNF440, ZNF443, ZNF454, ZNF467, ZNF471, ZNF48, ZNF518A, ZNF562, ZNF568, ZNF569, ZNF570, ZNF580, ZNF582, ZNF660, ZNF677, ZNF688, ZNF691, ZNF71, ZNF711, ZNF771, ZNF789, ZNF799, ZNF829, ZNF835, ZNF843, ZNF853, ZNF91, ZNRF2, ZSCAN18, ZSCAN26, ZSWIM1, ZSWIM9, ZWILCH, ZXDB

Column: 12943_2018_820_MOESM8_ESM.xlsx-proteinGroups-Gene_names
Caption: did not uncover physical binding between MACC1-AS1 and AMPK (Fig. 6h and Additional file **8**)  Table S5. Mass spectrometry analysis of potential proteins binding with MACC1-AS1 followed by RNA pull down assays. (XLSX 58 kb)
Genes (267): ABCF1, ABL1, ADAR, AHNAK, AIMP2, ALYREF, AMBP, AP2B1, APEX1, AQR, ASPH, ATP5F1A, ATP5F1B, BUB3, CAPRIN1, CATIP, CCAR2, CCDC124, CCN1, CCT2, CDC5L, CELF1, CFAP46, CHLSN, CLPB, COL6A5, COLGALT1, CPS1, CPSF6, CPSF7, CSNK1A1, CSTF3, DAP3, DARS1, DARS2, DAZAP1, DDX1, DDX17, DDX18, DDX21, DDX5, DDX6, DEK, DHX15, DHX9, DIMT1, DLGAP1, DNAJC9, DRC9, DRG1, EBNA1BP2, EEF1D, EEF1G, EEF2, EFTUD2, EIF2S1, EIF2S2, EIF3L, EIF4B, EIF5B, ELAVL1, EMG1, EPRS1, ESYT1, ESYT2, EWSR1, EZR, FAM120A, FARP1, FGD4, FUBP1, FUBP3, FUS, G3BP1, G3BP2, GAPDH, GAPDHS, GEMIN5, GLYR1, GRSF1, GTF2F1, GTF2F2, GTF2I, H1-5, HARS2, HDLBP, HNRNPA0, HNRNPA2B1, HNRNPA3, HNRNPAB, HNRNPC, HNRNPD, HNRNPDL, HNRNPH3, HNRNPK, HNRNPL, HNRNPLL, HNRNPM, HNRNPR, HNRNPU, HNRNPUL2, HP1BP3, HSD17B10, HSPA5, HSPA9, IARS1, IGF2BP1, IGF2BP2, IGF2BP3, ILF2, ILF3, IQGAP1, IRAG2, IRS1, KARS1, KHDRBS1, KHSRP, KNDC1, KRT6B, LAMB4, LMNA, LRRC47, LRRC59, MAGEB16, MAP4, MATR3, MCM3, MCM5, ME2, MOGS, MRPL38, MRPL46, MRPS18B, MRPS22, MRPS23, MRPS27, MRPS34, MRPS35, MRPS7, MSN, MTDH, MTREX, MYBBP1A, NACA, NAT10, NF1, NMT1, NONO, NPM1, NSUN2, NUCLEOLIN, NUDT21, NXF1, OAS3, PABPN1, PARP1, PATL1, PC, PCNX2, PIK3IP1, PKM, PLRG1, POLR2B, PPP1R18, PRDX1, PRDX3, PRPF19, PRPF3, PRPF4, PRPF8, PRRC2C, PSIP1, PTBP1, PTBP2, PTCD3, PUF60, PURA, PURB, PUS7, PYCR2, RALY, RAN, RARS1, RBM14, RBM39, RBMX, RCC2, RDX, RECQL, RNMT, RPL13, RPL19, RPL22, RPL3, RPL5, RPL6, RPL7, RPL7A, RPS2, RPS3, RPS3A, RPS4X, RPS5, RPS6, RPS7, RPS9, RRP9, RTCA, RTCB, RTRAF, RTTN, SART3, SELENOM, SERBP1, SF1, SF3B2, SF3B3, SF3B4, SFPQ, SHMT1, SHMT2, SLC1A2, SLC25A3, SNAPC5, SND1, SNRNP200, SNRPA, SNRPA1, SPTAN1, SQOR, SRP72, SRRM2, SRSF2, SRSF3, SRSF7, SSB, STRBP, SYNCRIP, SYNE1, TARDBP, TASOR, TFAM, TFB1M, THRAP3, TIA1, TIAL1, TRIM25, TRMT1, TRMT10C, TRMT6, TSLIG3B, TUFM, U2AF2, UBAP2L, UMOD, VEPH1, WBP11, XRCC5, XRCC6, XRN2, YBX1, YBX3, ZC3HAV1, ZCRB1, ZFR, ZNF207, ZNF554
